Paper: PMC13649445
Gene lists read by software from the paper's tables and supplementary files (Rummagene). Names were converted to human gene symbols, whatever the organism studied; row order is not kept.

Column: v1.xml-Table_1-Allele_frequency_f
Genes (6): NAPEPLD CNR1 DAGLA FAAH NAAA TRPV1

Column: Table1.xlsx-O40-gene; Table1.xlsx-O62-gene; Table1.xlsx-O177-gene; Table1.xlsx-O228-gene
Genes (8): CNR2 ABHD12 DAGLA NAAA NAPEPLD GPR55 TRPV1 FAAH

Column: Table1.xlsx-O40-altSeq
Genes (12): GLS SFXN1 GUCY2C ATM GCA SERPINA1 TGM2 QPCT CAT FBN2 DOCK11 UGT8

Column: Table1.xlsx-O62-refSeq
Genes (10): GGT1 GCG FBN2 PCYT1A GLYAT ATM QPCT GGCT GCA TSHZ1

Column: Table1.xlsx-O62-altSeq
Genes (9): GCA FBN2 AGT DOCK11 UGT8 ATM SERPINA1 TGM2 GUCY2C

Column: Table1.xlsx-O85-gene; Table1.xlsx-O290-gene
Genes (9): MGLL TRPV1 DAGLA GPR55 FAAH NAPEPLD NAAA ABHD12 CNR2

Column: Table1.xlsx-O85-refSeq
Genes (9): ATM TSHZ1 QPCT GCG GGT1 UGT8 GGCT GLYAT PCYT1A

Column: Table1.xlsx-O85-altSeq
Genes (10): ATM GUCY2C GLS FBN2 TGM2 FLVCR2 GGT1 DOCK11 SERPINA1 GCA

Column: Table1.xlsx-O110-gene; Table1.xlsx-O224-gene
Genes (8): CNR1 NAAA DAGLA NAPEPLD ABHD12 TRPV1 FAAH CNR2

Column: Table1.xlsx-O110-altSeq
Genes (10): SERPINA1 GUCY2C FBN2 GCA DOCK11 UGT8 ATM GLS PCYT1A TGM2

Column: Table1.xlsx-O116-gene
Genes (7): FAAH NAAA DAGLA MGLL NAPEPLD TRPV1 ABHD12

Column: Table1.xlsx-O116-altSeq
Genes (8): QPCT ATM TGM2 PCYT1A GCA GLS UGT8 SERPINA1

Column: Table1.xlsx-O121-gene
Genes (6): DAGLA NAPEPLD NAAA GPR55 TRPV1 CNR2

Column: Table1.xlsx-O121-refSeq
Genes (11): GGT1 ATM TSHZ1 QPCT AGT TAT DOCK11 MPG PCYT1A GGCT GLYAT

Column: Table1.xlsx-O177-refSeq
Genes (11): TAT TSHZ1 GGCT GUCY2C MPG ATM GGT1 PCYT1A QPCT GLYAT GCG

Column: Table1.xlsx-O177-altSeq
Genes (10): UGT8 ATM GCA SERPINA1 TSHZ1 TGM2 QPCT FBN2 DOCK11 GUCY2C

Column: Table1.xlsx-O224-refSeq
Genes (10): FBN2 GGT1 DOCK11 QPCT GCA GGCT GLYAT GCG UGT8 TSHZ1

Column: Table1.xlsx-O224-altSeq
Genes (10): GLS FBN2 GCA SERPINA1 ATM DOCK11 GUCY2C UGT8 CAT TGM2

Column: Table1.xlsx-O228-altSeq
Genes (9): DOCK11 SERPINA1 TGM2 GCA FBN2 UGT8 GLS GUCY2C ATM

Column: Table1.xlsx-O253-gene; Table1.xlsx-O361-gene
Genes (9): NAPEPLD TRPV1 CNR2 FAAH GPR55 NAAA DAGLA ABHD12 CNR1

Column: Table1.xlsx-O290-refSeq
Genes (11): GGCT MPG GCG GLYAT DOCK11 PCYT1A TSHZ1 QPCT GGT1 ATM TAT

Column: Table1.xlsx-O361-altSeq
Genes (9): UGT8 TGM2 GUCY2C FBN2 SERPINA1 CAT DOCK11 GCA ATM
